Paper: PMC10754624
Gene lists read by software from the paper's tables and supplementary files (Rummagene). Names were converted to human gene symbols, whatever the organism studied; row order is not kept.

Column: Table1.XLSX-SNV-Indel_n_53-gene
Caption: Click here for additional data file
Genes (30): ERBB2, STK11, FGFR3, AKT1, IDH2, NRAS, AR, CTNNB1, RET, FGFR2, PIK3CA, ESR1, ALK, MET, KRAS, KEAP1, FGFR1, CHEK2, FGFR4, PDGFRA, NTRK1, ERBB3, MAP2K1, BRAF, EGFR, ERBB4, GNAS, PTEN, HRAS, TP53

Column: Table1.XLSX-Fusion_n_53-gene
Caption: Click here for additional data file
Genes (5): NTRK3, PRKAR1A, ALK, MET, RELCH
